Paper: PMC12532580
Source: Rummagene, which extracts columns of genes from supplementary tables. Genes are given as human symbols even where the study used another organism, and not in the table's order.

Column: 43587_2025_946_MOESM5_ESM.xlsx-Sheet2-Gene
Genes (138): PDIA4 RAB9A RPSA GSTO1 GPX8 KHSRP RAB6A SLC1A5 LMNB1 RHEB RAB14 ALDH1B1 RHOC CDC42 RTN4 LRRC59 ARPC1B IDH1 RAC1 RHOG RND3 RAP1B PCBP2 ACTBL2 PDCD6IP LDHB CKAP4 CYB5B TXNDC5 GNG12 HMOX2 XPO1 PKM RPS5 CCT4 DNAJA2 RAB3D SELENOT ARPC2 GPI ARPC4 DLST RAB18 PRDX1 RAB10 TRPV2 PDIA5 PTP4A2 TPM4 VDAC3 ALDH9A1 HSDL1 P4HB PTBP1 SCARB2 RRAS PHB2 PFKL PGK1 RPS19 EIF4G1 UCHL1 INF2 GLO1 LRPPRC COMT AIP ATP5PO RUFY1 RETSAT CHCHD3 PCBP1 RPS15A CYB5R3 IKBIP TAGLN2 CD82 PSMA1 PFKP SURF4 STT3A RPS9 PGAM1 RPL22 DNAJA1 ATL3 TMX1 PTGES2 RAB21 TMEM245 ALG1 SLC25A5 ATP2A2 TPI1 CIAPIN1 TFRC CBR1 RPS3A PHGDH G6PD RTN3 RAB1A ANXA1 MARCKS HNRNPF RAB1B LMNA SLC3A2 UBA1 CNP ERLIN1 YKT6 NCEH1 EIF5AL1 TALDO1 CANX KPNB1 SHMT2 RHOA AKR1B1 RAP2C MGST3 RRAS2 SPCS2 RAC2 RPS25 RAB5C RAB11B SERPINH1 ESYT2 PRXL2A MSN LMNB2 RAB34 RAB32 ACTB ENDOD1 RAB7A

Column: 43587_2025_946_MOESM9_ESM.xlsx-Fig4e-MVA-associated_genes_expression
Genes (5): IDI1 MVD FDPS PMVK MVK

Column: 43587_2025_946_MOESM16_ESM.xlsx-Extended_Data_Fig_5c-MVA_pathway_genes_expression
Genes (9): CYP51A1 DHCR7 MSMO1 GGPS1 LSS SQLE NSDHL DHCR24 TM7SF2
